Paper: PMC9275901
Gene lists read by software from the paper's tables and supplementary files (Rummagene). Names were converted to human gene symbols, whatever the organism studied; row order is not kept.

Column: KBIE_13_2073130.nxml--Target_molecules
Caption: progression. Roles and possible mechanisms of exosomal ceRNAs in malignant tumors are shown in **Table 1**  Roles and possible mechanisms of exosomal ceRNAs in malignant tumorsIGF-1 RXRCC4HDGFTLR4PDL1MYO6Sox2EZH2KlothoZEB1/AFPCXCR4PTEND-MYLIPRNF11VEGFA/ANGPTL4PRSS3TUFT1
Genes (11): CD274 TUFT1 TLR4 HDGF XRCC4 EZH2 MYO6 MYLIP RNF11 CXCR4 PRSS3
